Source: Rummagene, which extracts columns of genes from supplementary tables. Genes are given as human symbols even where the study used another organism, and not in the table's order.

Genes (9): UXT, DHCR24, SLC7A1, INSIG1, ACSS2, GAPDH, PNPLA3, MVD, MRPL39
Column: 40104_2020_436_MOESM1_ESM.doc-1-Gene
Caption: wheat. The details of the dietary components and chemical compositions are shown in Table **S1**  Additional file 1: Table S1. Ingredients and chemical composition of diets. Table S2. The specific primers for the qRT-PCR of GAPDH and the tested mRNAs. Table S3. The specific primers used for qRT-PCR of eubacteria. Table S4. Concentration of major fatty acids in the different RDS diets. Table S5. Identified differential metabolites in MRDS vs. LRDS, HRDS vs. LRDS and HRDS vs. MRDS. Table S6. The differentially expressed genes in the compared groups of MRDS vs. LRDS, HRDS vs. LRDS and HRDS vs. MRDS. Table S7. Gene Ontology analysis of differentially expressed genes among the treatments. Table S8. KEGG pathway analysis of differentially expressed genes among the treatments. Figure S1. OPLS-DA score of MRDS vs. LRDS, HRDS vs. LRDS and HRDS vs. MRDS in positive mode and negative mode. Note: a, b, and c represent the OPLS-DA scores of MRDS vs. LRDS, HRDS vs. LRDS and HRDS vs. MRDS in positive mode, respectively. d, e, and f represent the OPLS-DA scores of MRDS vs. LRDS, HRDS vs. LRDS and HRDS vs. MRDS in negative mode, respectively

Genes (170): PTMS, BCL2L15, NUDT8, SLC75A1, INO80B, MFSD2A, HTT, TLR2, CCR5, ATOH8, ZNF358, MANEA, RAB11FIP4, IRX4, MALSU1, CAMK2N1, CCDC3, ECHDC1, TUSC1, PPRC1, IFT22, NEMF, PTPN21, TRPM8, AGPS, CERCAM, KIAA0319, ATP1B3, ENHO, BNC2, BRI3, EXOSC6, YBEY, ZNF771, GADD45GIP1, USP35, ATM, PLEKHD1, SH3BGR, GRIK4, PNPLA3, CLEC14A, DDN, MSS51, BBIP1, IBTK, STK11IP, SLC7A1, HSPB1, CCSAP, ZDHHC1, SOCS7, SEL1L, CLEC16A, RDH13, IRX3, SC5D, SCD5, ZNF524, KIF13B, FBXO48, TOR4A, ZNF581, CRABP2, FTH1, NUDT12, TCF15, MAGED1, HSPH1, ZNHIT2, CAVIN3, TMEM243, SPEG, SLC5A3, CLDN5, SCAND1, ACSS2, GPR68, PPP1R1B, ATRX, LDLR, EFNA5, KLHL5, YPEL3, HOXB2, TFRC, ZGRF1, EHD3, RNF39, HSD17B7, LRRC26, ZNF575, CARMIL1, SLCO4A1, SLC4A3, SKP1, SNRNP70, DBP, USP33, FADS2, TP53RK, TMEM88, GATA2, CACNA2D1, ENTPD5, TGFB1I1, MYL9, ZNF185, GDF1, CHAD, LAYN, FAAP20, CROCC, XPC, C9, ATF5, DACT3, MRPL36, HOMER3, SOX18, ARHGAP19, ME3, CCDC85B, SLC2A13, RPN2, SIVA1, RRAD, NXPE3, EPPK1, RCAN2, SFRP2, EMP1, PDP2, SLC1A4, LY96, SESTD1, ITGB6, SMARCD3, CXCL14, CYFIP2, THBD, ARFGEF2, GPT2, SORBS2, NDRG4, MPG, PPP1R14A, PSMG4, MRPL57, MVD, MT-ND1, GLA, RHBDD3, FBXL6, HSPA4, CYSLTR2, ZNF703, HSD17B12, DHCR24, ADAMTSL1, CITED4, DNAL4, KCNMB3, TMEM106C, MUSTN1, CHML, INSIG1, PDE12, APOE, SLC47A1
Column: 40104_2020_436_MOESM1_ESM.doc-5-Gene_namee

Paper: PMC7132897
